Paper: PMC10742916
Source: Rummagene, which extracts columns of genes from supplementary tables. Genes are given as human symbols even where the study used another organism, and not in the table's order.

Column: foods-12-04520.nxml--Samples
Caption: The thicknesses and mechanical properties of composite films was shown in **Table 2**  Mechanical properties, WVP, MC and WS of composite filmsGSGSRGCGCRCSCSR
Genes (5): CS, GC, GSR, NR3C1, SCARA3
